Paper: PMC9694233
Gene lists read by software from the paper's tables and supplementary files (Rummagene). Names were converted to human gene symbols, whatever the organism studied; row order is not kept.

Column: materials-15-07919.nxml--Sample
Caption: container led to much higher magnetic properties, such as Mr and Ms, shown in **Table 3**  Magnetic properties for the Mn52Al45.7C2.3 samples after milling in cylindrical and barrel containers for 2, 5, and 10 hC2C5C10B2B5B10
Genes (5): ENPP3, C2, C12orf57, PLEKHM1, C5
